Paper: PMC6053098
Gene lists read by software from the paper's tables and supplementary files (Rummagene). Names were converted to human gene symbols, whatever the organism studied; row order is not kept.

Column: dnnd-7-001.nxml--Subject
Caption: AdherenceC1C2C3C4C5C6C7C8C9MeanSED1D2D3D4D5D6D7D8
Genes (12): DIO3 MAB21L3 C7 C2 C9 C4A C5 C6 ACKR2 C3 DIO2 UBA7
